Gene lists read by software from the paper's tables and supplementary files (Rummagene). Names were converted to human gene symbols, whatever the organism studied; row order is not kept.

Genes (74): TGFB1 AR PIK3CG NOS2 GABRA5 PSMD3 PRKCA AMY2A DPP4 CYP1B1 RXRA GABRA3 ICAM1 ALOX5 CASP8 NOS3 ESR1 GABRA2 GSTP1 AHSA1 ADRA1B HAS2 AKR1C3 CHRM2 PTGS2 MAPK8 CASP3 CHRM4 PRSS1 JUN TOP2A SLC2A4 SCN5A CHRM3 CAT CDC42 INSR PTGS1 PRKACA PPP3CA F2 PON1 IL6 BAX SELE IKBKB PPARG CYP1A2 PGR HTR3A CD14 RELA NR1I2 AHR STAT1 ACHE GSTM2 TNF CYP3A4 BCL2 LBP CHRNA2 PDE3A GABRA1 AKT1 CAMKK2 GSTM1 CYP1A1 SLC6A2 NR3C2 CHRM1 F7 F10 MMP1
Column: JIR2021-9659304.nxml--Gene_name
Caption: contains 42 nodes (10 small chemical molecules and 96 target proteins) and 145 edges. **Table 3**  Degree of top 5 chemicals and target proteins of PRAPGRNCOA2HSP90PTGS1PTGS2

Paper: PMC8455205
